Source: Rummagene, which extracts columns of genes from supplementary tables. Genes are given as human symbols even where the study used another organism, and not in the table's order.

Genes (5): DCK, ADK, TKT, TK1, AK2
Column: v1.xml-Table_2-Step_2

Paper: PMC7790910
